Gene lists read by software from the paper's tables and supplementary files (Rummagene). Names were converted to human gene symbols, whatever the organism studied; row order is not kept.

Genes (1006): AASDH, AASS, ABCA13, ABCA8, ABCC3, ABHD12, ACACB, ACBD5, ACHE, ACKR3, ACKR4, ACOT12, ACOT9, ACSL6, ACTB, ACVR2A, ADAM28, ADAMTS14, ADCY1, ADCY2, ADGRB2, ADGRB3, ADGRL3, ADSS2, AEBP1, AFAP1L2, AFF2, AFF3, AGBL1, AHDC1, AKAP1, AKAP6, AKAP9, AKR7A2, ALDH5A1, ALKBH4, ALPK1, AMBRA1, AMIGO2, ANAPC5, ANAPC7, ANGEL1, ANGPTL6, ANKLE1, ANKRD11, ANKRD18B, ANKRD30A, ANKRD30B, ANKRD33B, ANKS3, ANO10, ANO3, ANO4, ANXA5, AP1G1, AP3D1, APC, APLP1, APOA5, APOB, APOLD1, AQP12A, AQR, AREL1, ARFGEF1, ARHGAP15, ARHGAP21, ARHGAP35, ARHGAP44, ARID1B, ARID4B, ARMC5, ARRB2, ARSD, ART4, ASB11, ASB8, ASCC3, ASH1L, ASNSD1, ASPM, ASTL, ASTN1, ASXL3, ATL1, ATP10A, ATP12A, ATP13A3, ATP1B2, ATP5F1A, ATP5PF, ATP8A2, B3GNT7, BACE1, BAG6, BAZ2B, BBOF1, BBS12, BBX, BCORL1, BDP1, BICD2, BMP1, BOP1, BPHL, BRD7, BRINP2, BTAF1, C1QL3, C1orf94, C5, C7orf25, C8orf34, C9, CACNA1A, CACNA1C, CACNA1D, CACNA1H, CACNA1I, CACNA2D1, CACNG4, CACNG8, CALD1, CAMK2N1, CAMSAP3, CAPN9, CARD11, CARNS1, CASKIN1, CAV1, CBLB, CBX6, CCDC138, CCDC18, CCDC60, CCDC66, CCDC81, CCNK, CCNT1, CCNYL1, CD40, CDC40, CDC42EP1, CDC42EP2, CDCA7, CDH1, CDH24, CDHR5, CDK17, CDKL1, CDKN2A, CEACAM1, CEL, CELSR1, CENPE, CEP192, CEP350, CEP57, CEP95, CFAP44, CFAP45, CFAP61, CFAP77, CFDP1, CHD6, CHGB, CHN1, CHRNA2, CHSY3, CIITA, CLPS, CMTR2, CNN1, CNTN2, CNTNAP2, CNTNAP3B, COL19A1, COL22A1, COL5A1, COL6A3, COL6A5, COL9A2, COMMD10, CPA5, CPAP, CPED1, CPLANE1, CPT1C, CR2, CRYBG3, CSMD1, CSMD2, CSMD3, CSN3, CTBP1, CTBP2, CTIF, CUBN, CUL5, CYBA, CYBB, CYP39A1, DACT1, DACT3, DAPK3, DCAF12L1, DCHS1, DCLK1, DCUN1D2, DEFB118, DEMA1, DENND11, DGAT2, DGCR8, DGKQ, DHX40, DHX57, DIRAS3, DIS3L, DKK1, DLC1, DLGAP3, DMD, DMGDH, DNAAF1, DNAAF10, DNAAF11, DNAH11, DNAH8, DNAH9, DNAJC3, DOCK11, DOCK5, DOHH, DPEP2, DPP4, DPP7, DPY19L2, DSCAML1, DTNA, DUSP10, DUSP8, DUSP9, DYNC2H1, DYRK1A, DYSF, E2F8, EDC4, EDIL3, EEF1AKMT1, EFCAB5, EFHC2, EGFLAM, EIF1AD, EIF3A, EIF3M, ELFN1, EML4, ENTPD2, ENTREP2, EPG5, EPHA1, EPHB3, ERAP2, ERCC4, ESPL1, ESX1, ETFA, EVI5L, EVX2, EXOG, EYA4, EYS, F2, FADS6, FAM184B, FAM186A, FAM199X, FAM227B, FAM86B1, FANCL, FANCM, FAT2, FAT3, FBLN2, FBN3, FBXO11, FBXO43, FCGBP, FGD1, FGF8, FGFR1, FHIP1A, FHOD1, FIBP, FILIP1, FKRP, FLRT2, FMN1, FMNL2, FNDC3B, FOCAD, FOXD4, FOXD4L1, FOXD4L3, FOXF2, FOXH1, FOXP1, FOXP4, FREM1, FRG1, FRMD6, FRMPD3, FSIP2, FTSJ3, FYB1, FZD9, GAB1, GAK, GALE, GALNT13, GALNT6, GAREM1, GARIN3, GCC1, GDF1, GDF7, GET3, GFM2, GGNBP2, GIGYF1, GJB5, GKAP1, GLCE, GMPS, GNA13, GNAT3, GOLGA8K, GOLM1, GOLM2, GON4L, GPR15, GPR153, GRIN2A, GRM1, GTF2E1, H3-3A, HAND1, HBS1L, HCFC2, HDAC4, HDAC7, HDDC2, HEATR1, HEATR5A, HECTD1, HERC2, HFM1, HGFAC, HINT3, HIVEP1, HMCN1, HOXB4, HSP90B1, HSPA12B, HSPA5, HTRA4, HUWE1, HYPK, IFI16, IFIT2, IFNGR1, IFT122, IGF2R, IGFL2, IGSF9B, IL17RE, IL9R, INO80C, INTS10, IPPK, IQCH, IQSEC2, IRX5, ITFG1, ITGA3, ITGA4, ITGB3BP, ITGB8, ITIH6, ITLN1, ITM2A, IVD, IZUMO1, JADE2, JAG1, JAKMIP2, JAKMIP3, JMJD1C, KALRN, KAT6B, KATNAL1, KATNB1, KATNIP, KBTBD3, KBTBD6, KCMF1, KCNC3, KCNJ9, KCNN2, KCNN3, KCTD9, KDM3B, KDM5D, KIAA0319, KIDINS220, KIF16B, KIF20B, KIF23, KIF25, KIRREL2, KLHL10, KLHL13, KLHL29, KLHL35, KLRF1, KMT2E, KRT33A, KRTAP1-1, KRTAP10-2, KRTAP13-4, KRTAP2-3, KRTAP5-5, LACTB, LAMA3, LAMC3, LARS2, LCE6A, LCN9, LDB2, LDHAL6B, LILRA2, LIME1, LMNA, LMNTD2, LMO7, LMX1A, LOXHD1, LOXL1, LRIF1, LRP1B, LRP2, LRP4, LRRC10B, LRRC17, LRRC18, LRRC32, LRRC37A, LRRC37A3, LRRC74A, LRRIQ1, LTBP2, LTF, LYZ, MAGEC2, MAGEC3, MAGEL2, MAP4K5, MAPKAPK2, MATN1, MBTD1, MCCC1, MCHR2, MCM2, ME1, MED13, MED14, MED22, MEGF9, MET, METAP1, METTL4, MGAT2, MICALL2, MIGA2, MLC1, MMP16, MON2, MORC1, MORC3, MORN2, MPHOSPH8, MPND, MREG, MRGPRX3, MSTN, MTHFD1L, MTMR4, MTO1, MTOR, MTREX, MTUS1, MTUS2, MUC12, MUC15, MUC16, MUC17, MUC2, MUC4, MUC5B, MYH10, MYL2, MYO1A, MYO5A, MYO9A, MYOCD, MYOZ2, MYT1, MYT1L, N4BP1, N4BP2L2, NCAPD3, NCAPH, NCOA4, NDRG3, NDUFA9, NDUFAF7, NEBL, NEDD4, NEFH, NEURL4, NF2, NFATC2, NFATC3, NFYB, NIPBL, NKX2-4, NLRP11, NLRP6, NOS2, NOS3, NOTO, NPEPPS, NPHS2, NPR1, NR0B1, NR2C2, NRAP, NRXN2, NSA2, NSD2, NT5C1A, NTF4, NUDT7, NUFIP1, NUMB, NUP205, NUP37, NUTM2A, NUTM2B, NUTM2G, NWD1, NYX, OBSCN, ODAD2, OLFML3, OLIG2, OPA1, OPN1LW, OR10A5, OR11H2, OR1B1, OR1L4, OR2G3, OR2T34, OR2T35, OR51B5, OR51F1, OR51S1, OR5AC2, OR5B3, OR6C70, OR7D4, OR8K5, OSBP, OSBPL6, OTOL1, OTX2, OXR1, P2RX4, P4HA1, PABPC4L, PACS2, PAIP2, PANX2, PARN, PARP12, PARP6, PASD1, PATZ1, PCCB, PCDH11X, PCDH15, PCDH20, PCDH8, PCDHA5, PCDHB13, PCDHGA10, PCDHGA2, PCDHGA9, PCDHGB4, PCDHGB5, PCLO, PCMTD2, PDCD7, PDE6B, PDE6C, PDGFRA, PDIA5, PEG3, PENK, PFKFB2, PGM3, PHF3, PHKB, PHLPP1, PI4K2B, PI4KB, PIGK, PIK3CB, PIK3R1, PITRM1, PIWIL1, PKD1, PKP2, PLA2G4E, PLA2R1, PLBD1, PLEKHH2, PLXNA4, PLXNB1, PMCH, PNLIP, PNRC2, POF1B, POFUT2, POLA1, POLD1, POLR2B, POMC, POSTN, POTEC, POTEF, PPAT, PPFIA2, PPP1R15A, PPP1R16B, PPP2R3A, PPP4C, PRAMEF4, PRDX1, PREP, PRH2, PRKCZ, PRPF40B, PRPF8, PRR18, PRSS36, PSKH2, PSMA5, PTBP2, PTGS1, PTP4A1, PTPN13, PTPN4, PTPRE, PTPRG, PTPRU, PTRH1, PUM2, PXYLP1, QKI, QSER1, QSOX1, RAB11FIP2, RAB3C, RANBP2, RASAL2, RASEF, RASGRP1, RBBP4, RBM10, RBM15, RBMS1, RBMXL3, RELCH, RELN, RERE, RETSAT, RFX7, RGPD4, RGS9, RHAG, RHBDD1, RIMS1, RIOK3, RIPK4, RNF121, RNF14, RNF149, RNF225, RNF39, RNF40, ROR2, RPAIN, RPAP2, RSBN1L, RTEL1, RTL1, RTN3, RTTN, RUNX1T1, RUSC2, RYR1, SBNO2, SCAMP2, SCMH1, SCN3A, SCNN1G, SDAD1, SDCBP, SEBOX, SEC14L2, SEC23A, SEC61G, SECISBP2L, SEMA3C, SEMA3D, SERF2, SERGEF, SERPINA10, SETMAR, SGCB, SGCZ, SGIP1, SGSM1, SGSM3, SH2B3, SH2D7, SH3GL1, SHC3, SHISA7, SHOC1, SHROOM2, SIDT1, SIRPD, SIRT3, SIRT6, SKIC2, SKIL, SKP2, SLAMF7, SLBP, SLC10A4, SLC13A4, SLC18B1, SLC19A3, SLC22A8, SLC24A3, SLC25A29, SLC25A30, SLC2A6, SLC35A1, SLC35F4, SLC35G1, SLC37A1, SLC38A11, SLC39A6, SLC41A2, SLC4A5, SLC50A1, SLC5A12, SLC5A4, SLC6A20, SLC7A11, SLC7A7, SLC9D1, SLCO1A2, SLFN12, SLFN12L, SLITRK3, SLK, SLX4, SMCR8, SMG1, SMS, SMYD5, SND1, SNED1, SNX30, SOBP, SOCS5, SORL1, SOS1, SOX11, SPAG17, SPAG6, SPANXN1, SPATA17, SPATA31D1, SPATA31F1, SPATA7, SPECC1, SPIN4, SPINK5, SPRED3, SPRR2F, SPRY4, SPTA1, SPTAN1, SPTBN5, SREBF1, SRRM4, SSTR3, SSTR4, STAB2, STAT4, STK17B, STX3, SUCLG1, SUMF2, SYMPK, SYNDIG1, SYNE1, SYNE2, SYNPO2, SYT1, SYT10, TAB3, TACSTD2, TAF4B, TANC2, TAOK2, TAP2, TAS1R2, TBC1D22A, TBC1D31, TBC1D9, TBXA2R, TC2N, TCEA1, TCERG1L, TDRD3, TEF, TEKTL1, TENM1, TET1, TGFBI, TGFBRAP1, THAP12, THAP3, THBS3, TIA1, TJP1, TLE6, TLK1, TLN1, TM4SF1, TM9SF3, TMA7, TMC3, TMEM14A, TMEM150C, TMEM191C, TMEM202, TMEM221, TMPRSS11E, TNNT2, TOB1, TOP2B, TP53, TP73, TPK1, TRABD2A, TRAP1, TRAPPC10, TRDMT1, TRIM10, TRIM31, TRIM41, TRIM43, TRIM58, TRIM72, TRIO, TRPC5, TRPM2, TRPM8, TRPS1, TSC22D4, TSPAN17, TTBK1, TTC13, TTC21A, TTC27, TTN, TUBE1, UBE3A, UBQLN3, UCMA, UCN3, UGGT1, UNC13A, UNC13B, UNC13D, UNC45B, UQCRFS1, URB2, URI1, USP14, USP26, USP28, USP32, USP42, USP46, USP48, USPL1, UTF1, VAC14, VANGL1, VCAM1, VCAN, VCL, VEPH1, VIPAS39, VKORC1, VMA21, VOPP1, VPS13C, VPS13D, VPS41, VRTN, VWA3B, VWA8, WASHC2C, WASHC3, WDPCP, WDR43, WDR44, WDR45, WDR87, WNK1, WNK2, WNK3, WNT16, WRAP73, XRRA1, XYLT1, YJEFN3, YJU2B, YME1L1, YY2, ZBTB14, ZBTB45, ZC2HC1C, ZC3H13, ZC3H8, ZDBF2, ZDHHC23, ZFC3H1, ZFHX3, ZFP30, ZFP36L2, ZFP37, ZFPM1, ZFYVE9, ZIC4, ZMYM3, ZNF112, ZNF16, ZNF25, ZNF263, ZNF266, ZNF28, ZNF280D, ZNF322, ZNF326, ZNF354C, ZNF420, ZNF43, ZNF430, ZNF468, ZNF536, ZNF573, ZNF622, ZNF658, ZNF668, ZNF676, ZNF714, ZNF729, ZNF768, ZNF804B, ZNF808, ZNF862, ZNF98, ZSWIM2, ZXDB
Column: 41467_2018_3276_MOESM5_ESM.xlsx-工作表1-Unnamed_4
Caption: average, each H-ChC patient has 159 nonsynonymous SNVs, 6 frameshift indels, 136 CNVs, and **2**  Supplementary Data 2

Paper: PMC5832792
